Paper: PMC6522206
Gene lists read by software from the paper's tables and supplementary files (Rummagene). Names were converted to human gene symbols, whatever the organism studied; row order is not kept.

Column: coneu-32-413.nxml--Gene_nearest_index_SNP
Caption: Several GWAS have been performed in migraine [**1**]  Loci associated with common migraine and headache and their association with clinic-based samples and migraine with and without auraPRDM16NGFECM1NBEAL1TGFBR2ARHGEF26RESTGJA1HEY2NRP1PLCE1HPSE2HTRA1MRVI1YAP1FGF6LRP1ZCCHC14JAG1CCM2L-
Genes (52): SUGCT, HEY2, NUFIP2, TRPM8, BTN2A2, AJAP1, RNF213, JAG1, SPINK2, CARF, IRAG1, TSPAN2, NRP1, MMP16, IGSF9B, CDKN2C, DOCK4, ZCCHC2, MEF2D, ARMS2, HPSE2, FXN, CFDP1, MED14, PHACTR1, MPPED2, ADAMTSL4, WSCD1, YAP1, FGF6, KCNK5, TGFBR2, LRRIQ3, CCM2L, MACF1, GJA1, PTBP2, MTDH, MYO1H, ASTN2, ATG13, ITPK1, SLC24A3, IFT81, CAMK1D, LRP1, NOTCH4, ZCCHC14, PLCE1, GPR149, PRDM16, NOL4L

Column: coneu-32-413.nxml--Gene_prioritized_with_DEPICT
Genes (20): HEY2, HPSE2, JAG1, NBEAL1, REST, NRP1, ECM1, PLCE1, YAP1, NGF, IRAG1, ARHGEF26, ZCCHC14, GJA1, PRDM16, CCM2L, TGFBR2, LRP1, HTRA1, FGF6
